Paper: PMC8962612
Gene lists read by software from the paper's tables and supplementary files (Rummagene). Names were converted to human gene symbols, whatever the organism studied; row order is not kept.

Column: 12864_2022_8444_MOESM5_ESM.xlsx-Sheet1-Gene
Caption: association peak was observed on chromosome 2 (P = 2.76 × 10–10; Fig. 2A), 1**3**  Additional file 5
Genes (9): NECTIN1, BTG4, GRIK4, SIK2, OAF, ARHGEF12, POU2F3, POU2AF1, TRIM29

Column: 12864_2022_8444_MOESM4_ESM.xlsx-Sheet1-Gene
Caption: genotypes and phenotypes, and the Manhattan and Quantile–Quantile (QQ) plots are shown in Fig. **2**  Additional file 4
Genes (6): UBA3, TAFA1, MITF, TAFA4, FRMD4B, SUCLG2
